Paper: PMC5637168
Gene lists read by software from the paper's tables and supplementary files (Rummagene). Names were converted to human gene symbols, whatever the organism studied; row order is not kept.

Column: 40001_2017_Article_283.nxml--Receptor
Caption: Purified lymphocytes from tissue samples of unaffected mucosa and carcinoma tissue were incubated with **1**  Broad panel of monoclonal or polyclonal antibodies to human chemokine receptors together with isotype matched negative controls was used in the current studyCCR1CCR2CCR3CCR4CCR5CCR6CCR8CCR9CCR10CXCR1CXCR2CXCR3CXCR4CXCR5CXCR6CX3CR1Neg. control
Genes (16): CXCR4, CCR1, CXCR3, CX3CR1, CCR6, CCR4, CXCR6, CCR3, CCR9, CCR10, CCR8, CXCR2, CXCR5, CCR5, CCR2, CXCR1
